Source: Rummagene, which extracts columns of genes from supplementary tables. Genes are given as human symbols even where the study used another organism, and not in the table's order.

Genes (10): ADM, ALDOC, ANKRD37, ANKZF1, ARFGEF3, ARLN, ARRDC3, BHLHE40, BNIP3L, C8orf58
Column: cancers-17-02624.nxml-Table_3-Gene

Genes (9): CCNG2, CLEC2B, CSRP2, CYP2S1, DPYSL2, EGLN3, ERO1A, ERRFI1, FAM162A
Column: cancers-17-02624.nxml-Table_3-Unnamed_1

Genes (12): FGF11, GBE1, GPI, GYS1, HILPDA, INSIG2, IPMK, KCTD11, KDM3A, KLF7, LBH, POFUT4
Column: cancers-17-02624.nxml-Table_3-Unnamed_2

Genes (8): LGALS1, MLLT3, MT2A, P4HA1, P4HA2, PAM, PDK1, PGF
Column: cancers-17-02624.nxml-Table_3-Unnamed_3

Genes (12): PGK1, PGM1, PLAC8, PLIN2, PLOD2, PPFIA4, PPP1R3G, PRELID2, PRKAA2, RIMKLA, RIN2, RNF24
Column: cancers-17-02624.nxml-Table_3-Unnamed_4

Genes (11): RORA, SFXN3, SLC2A1, SLC2A14, SLC2A3, SLC6A8, SPAG4, STC1, STC2, SYDE1, TAF9B
Column: cancers-17-02624.nxml-Table_3-Unnamed_5

Genes (5): TXNIP, VEGFA, VLDLR, WDR54, WFDC3
Column: cancers-17-02624.nxml-Table_3-Unnamed_6

Genes (10): ADM, AK4, ALDOC, ANKRD37, ANKZF1, ARID3A, ARRDC3, BHLHE40, BNIP3, VLDLR
Column: cancers-17-02624.nxml-Table_5-Upregulated_at_1

Genes (10): ARLN, BNIP3, BNIP3L, CA9, CCNG2, CSRP2, DDIT4, DPYSL2, EGLN1, WFDC3
Column: cancers-17-02624.nxml-Table_5-Unnamed_1

Genes (11): DDIT4, DPYSL2, EGLN3, ERO1A, FAM162A, FOSL2, GBE1, GPI, HILPDA, INSIG2, POFUT4
Column: cancers-17-02624.nxml-Table_5-Unnamed_2

Genes (10): EGLN3, INSIG2, KCTD11, KDM3A, LRP1, MRPL23, MXI1, NDRG1, P4HA1, P4HA2
Column: cancers-17-02624.nxml-Table_5-Unnamed_3

Genes (10): NDRG1, P4HA2, PAM, PDK1, PFKFB3, PFKFB4, PGF, PGK1, PLAC8, PLOD2
Column: cancers-17-02624.nxml-Table_5-Unnamed_4

Genes (13): PFKFB4, PLAC8, PLOD2, PNRC1, PPFIA4, RIMKLA, RIN2, RNF24, RORA, SFXN3, SLC2A14, SLC2A3, SLC6A8
Column: cancers-17-02624.nxml-Table_5-Unnamed_5

Genes (11): SLC2A14, SLC2A3, SLC6A8, SNX33, SPAG4, SYDE1, TCAF2, TMEM45A, VLDLR, WFDC3, YEATS2
Column: cancers-17-02624.nxml-Table_5-Unnamed_6

Paper: PMC12384837
